Paper: PMC9745484 (part 14 of 24)
Source: Rummagene, which extracts columns of genes from supplementary tables. Genes are given as human symbols even where the study used another organism, and not in the table's order.

Column: JCSM-13-3106-s001.xlsx-Sheet1-cluster_8
Caption: and DLK1 and inhibitors of cell cycle (CDKN1C) implicating a satellite‐like cell population (Table **S2**)  Table S2. Enrichment of snSeq clusters  Click here for additional data file
Genes (2174): AAAS, AARSD1, ABCB6, ABCG1, ABHD10, ABITRAM, ABL2, ABLIM1, ABLIM3, ABRAXAS2, ABTB2, ACACA, ACAD9, ACAP3, ACAT1, ACBD3, ACER3, ACIN1, ACLY, ACO2, ACOT9, ACOX1, ACOX3, ACSL1, ACSL3, ACSS2, ACTA1, ACTC1, ACTN1, ACTR2, ACVR1, ACVR2A, ADAM17, ADAMTS1, ADAMTS12, ADAMTS19, ADAMTS5, ADAMTS6, ADAMTS7, ADCK1, ADCY1, ADD1, ADD3, ADGRA2, ADGRG2, ADGRL1, ADGRV1, ADH5, ADSS2, AEBP1, AFF1, AFF4, AFMID, AGAP3, AGFG1, AGL, AHCYL1, AHDC1, AHI1, AHNAK, AIMP2, AK2, AKAP1, AKAP10, AKAP13, AKAP19, AKAP7, AKAP8L, AKNA, AKNAD1, AKT1, ALDH1L2, ALDH3A2, ALG11, ALG6, ALG9, ALKBH2, ALPK1, ALPK2, ALPK3, ANKMY2, ANKRD36, ANKRD36B, ANKRD42, ANKRD52, ANKZF1, ANOS1, ANTKMT, ANTXR2, ANXA1, ANXA5, ANXA7, AP1AR, AP1G1, AP1S2, AP2A1, AP3B1, AP3D1, AP5M1, AP5Z1, APAF1, APLF, APLP2, APOE, APOOL, APPL1, APTX, AQR, AR, ARCN1, ARF4, ARFGAP1, ARFGAP2, ARFGEF3, ARHGAP19, ARHGAP20, ARHGAP42, ARHGAP5, ARHGEF10, ARHGEF2, ARHGEF3, ARID3A, ARID4B, ARID5B, ARIH1, ARIH2, ARK2N, ARL1, ARL10, ARL14EP, ARL16, ARL4A, ARL5A, ARMC1, ARMC9, ARMCX3, ARPC2, ARPC4, ARPC5, ARPP21, ARSG, ARSJ, ASAH1, ASAP2, ASAP3, ASPH, ASPN, ASPSCR1, ASS1, ASTN1, ASTN2, ATAD2, ATF1, ATF7IP2, ATG12, ATG13, ATG14, ATG2B, ATG5, ATG7, ATL2, ATL3, ATN1, ATP10D, ATP13A3, ATP1B1, ATP1B3, ATP2A1, ATP2C1, ATP5F1E, ATP5MG, ATP6V1D, ATPAF2, ATXN7, AUH, AXIN2, AXL, AZI2, AZIN1, B2M, B4GALNT3, B4GALT1, BACH2, BAG2, BARD1, BASP1, BAZ1B, BCAR1, BCAR3, BCHE, BCL2, BCL2L14, BCL6, BCOR, BDH2, BFAR, BLCAP, BLOC1S6, BLZF1, BMP1, BMP5, BMPR1B, BOC, BOD1L1, BORCS7, BRAP, BRAT1, BRD1, BRIP1, BTAF1, BTBD3, BTBD7, BTF3, BTF3L4, BTN2A1, BUB1B, BUD13, C11orf58, C12orf76, C14orf132, C1S, C1orf198, C21orf91, C2CD3, C2orf76, C5orf24, C6orf62, CAB39, CACNA1D, CACNA1S, CACNA2D1, CACUL1, CACYBP, CALCOCO2, CALCRL, CALD1, CALN1, CAMK4, CAND1, CAP2, CAPN2, CAPN6, CAPRIN1, CAPZA1, CARM1, CARMIL1, CASP8AP2, CASP9, CAST, CASZ1, CAT, CATSPERE, CAV3, CBX3, CBX6, CC2D1A, CCBE1, CCDC102B, CCDC126, CCDC138, CCDC141, CCDC150, CCDC18, CCDC200, CCDC25, CCDC50, CCDC6, CCDC77, CCDC88C, CCN1, CCN2, CCND2, CCND3, CCNG1, CCNI, CCNJ, CCSER1, CCZ1B, CD164, CD36, CD99, CDADC1, CDAN1, CDC27, CDC37, CDC42EP3, CDC42EP4, CDC42SE1, CDC73, CDH13, CDH15, CDH23, CDH4, CDH8, CDK5RAP1, CDK5RAP3, CDKL3, CDYL2, CEBPG, CENPC, CENPK, CENPP, CENPV, CEP112, CEP126, CEP250, CEP43, CEP57L1, CEP97, CERK, CERT1, CFAP44, CFAP70, CFAP97, CGGBP1, CGNL1, CHD4, CHD8, CHIC2, CHMP4A, CHODL, CHP1, CHPT1, CHRNB1, CHRNG, CHSY1, CHSY3, CHTF18, CIAO1, CIC, CILK1, CIP2A, CISD1, CIT, CKAP5, CKS2, CLCN4, CLCN5, CLCN7, CLDN11, CLDN12, CLINT1, CLIP1, CLIP4, CLK2, CLK4, CLMP, CLN5, CLPB, CLPTM1L, CLSTN1, CLSTN3, CLTA, CLTC, CLYBL, CMTR2, CNKSR3, CNOT2, CNOT9, CNST, CNTN5, CNTN6, COBL, COG4, COL11A1, COL13A1, COL18A1, COL19A1, COL23A1, COL25A1, COL26A1, COL27A1, COL2A1, COL4A1, COL4A2, COL5A3, COL6A1, COL6A6, COQ8A, COQ9, CORO1C, CORO7, COX19, COX7C, CPD, CPEB4, CPNE1, CPSF2, CPSF4, CPSF7, CRAMP1, CRCP, CREB3L2, CRIM1, CRLS1, CROT, CRTAP, CRYAB, CS, CSNK2A1, CSNK2A2, CSRNP2, CST3, CTCF, CTDSPL, CTNNA1, CTNNBL1, CTSA, CTSC, CTTNBP2NL, CUL1, CUL2, CUL3, CUL7, CWF19L1, CWF19L2, CYB5D2, CYB5R1, CYB5R3, CYB5R4, CYFIP2, CYP51A1, CYP7B1, CYREN, CYTH1, CYTH2, CYTH3, CYYR1, DAAM2, DAB2, DAB2IP, DAG1, DALRD3, DAP, DAPK1, DARS1, DAZAP1, DBF4, DCAF17, DCAF5, DCAF6, DCAF7, DCHS2, DCLK1, DCP1B, DCP2, DCTN1, DCTN2, DCUN1D2, DCUN1D5, DDHD2, DDI2, DDIT3, DDIT4, DDR1, DDR2, DDX1, DDX11, DDX19A, DDX19B, DDX24, DDX31, DDX52, DDX60L, DEAF1, DENND10, DENND2B, DENND4C, DENR, DEPDC1B, DEPTOR, DERA, DERL2, DES, DESI2, DGKD, DGKZ, DHCR24, DHRS7, DHX16, DHX29, DHX30, DHX33, DHX34, DHX36, DHX37, DIAPH3, DIDO1, DIMT1, DLD, DLG2, DMWD, DNA2, DNAI3, DNAI4, DNAJB1, DNAJB11, DNAJC17, DNAJC18, DNAJC27, DNAJC3, DNAJC7, DNAL1, DNM2, DNMBP, DOCK5, DOCK6, DONSON, DPF2, DPP9, DPYSL5, DRAM2, DRG1, DSE, DTD2, DTWD2, DUSP11, DUSP22, DYNC1LI2, DYNC2H1, DYNLT1, DYRK1A, E2F4, E2F5, E4F1, EBPL, ECPAS, EDA, EDIL3, EEF1A1, EEF1E1, EEF1G, EFNB2, EGFR, EGLN3, EGR1, EIF2AK2, EIF2B1, EIF2D, EIF4ENIF1, ELAVL3, ELF1, ELL2, ELOB, ELP1, ELP3, EMC10, EMC2, EMG1, EML2, EML4, EMP2, ENC1, ENO3, ENPEP, ENTPD5, ENTPD6, EPG5, EPM2AIP1, EPS8, ERAP1, ERCC1, ERCC3, ERI2, ERLEC1, ERN1, ERP44, ERVK3-1, ESRRG, ESYT1, ESYT2, ETAA1, ETFRF1, ETV1, ETV6, EVA1C, EXOC1, EXOC5, EXOSC7, EXOSC8, EYA2, EYA4, EYS, EZH2, FADS2, FAM114A1, FAM117A, FAM133B, FAM13A, FAM171B, FAM20A, FAM20B, FAM227B, FAM50A, FAM76A, FAM76B, FAM81A, FANCB, FANCD2, FANCI, FANCL, FASN, FASTKD1, FAT4, FAU, FBF1, FBLIM1, FBN1, FBN2, FBRSL1, FBXL12, FBXL13, FBXO22, FBXO28, FBXO30, FBXO8, FBXO9, FCGRT, FCHO2, FDX1, FEM1B, FERRY3, FEZ1, FGD4, FGF14, FGF2, FGF7, FGFR2, FHIP1B, FHL1, FKBP1A, FKBP9, FLCN, FLNC, FLRT2, FMNL3, FNBP1L, FOSB, FOXK2, FOXP1, FPGT, FREM1, FRMD3, FRS2, FSIP1, FST, FSTL1, FTH1, FTL, FTSJ1, FUBP1, FUT9, FYCO1, FYRD1, FZD4, FZD6, G3BP1, G3BP2, GABARAPL1, GABRB3, GALNS, GALNT10, GALNT17, GALNTL6, GANAB, GAPDH, GAPVD1, GART, GAS1, GAS2, GASK1A, GBE1, GCLM, GCN1, GCNA, GCNT7, GCSH, GDAP2, GDF11, GDI1, GDI2, GEMIN5, GFM2, GFOD2, GFPT1, GGA1, GGA2, GGCT, GJA1, GLI3, GLIPR2, GLIS3, GLO1, GLRA2, GLRB, GLT8D2, GLYR1, GMDS, GMEB1, GMEB2, GMPS, GNA13, GNB4, GNB5, GNG12, GNG7, GNL1, GNPAT, GNPTG, GNS, GOLPH3, GORASP2, GOSR2, GPAM, GPBP1, GPBP1L1, GPC3, GPC5, GPC6, GPHRA, GPR137B, GPR137C, GPR161, GPR180, GPSM1, GPT2, GRAMD1A, GRIA4, GRIN2B, GRM3, GRM8, GSE1, GSG1L, GSN, GSR, GTF2H1, GTF3C2, GTF3C3, GTPBP2, GTPBP8, GUSB, GXYLT1, GXYLT2, GYS1, H4C3, HACD3, HADH, HADHB, HAGH, HAS2, HAX1, HDAC7, HDDC2, HDLBP, HEATR4, HEATR5A, HEATR6, HECW1, HEG1, HELLS, HELZ, HERPUD2, HES1, HES4, HEXB, HIBCH, HIP1R, HIPK3, HIVEP3, HK2, HMGB1, HMGCR, HMGN4, HMOX2, HNRNPH1, HNRNPLL, HNRNPR, HOXC6, HOXC8, HPF1, HPRT1, HPSE2, HSDL1, HSP90AA1, HSP90B1, HSPA12A, HSPA1A, HSPA1B, HSPA8, HSPB1, HSPE1, HSPG2, HSPH1, HUS1, HYCC1, HYCC2, IARS1, ICA1L, ICE1, ID1, ID2, ID3, IDH2, IDH3A, IDH3B, IDH3G, IER2, IFI27L1, IFNAR1, IFT25, IFT38, IFT74, IFTAP, IGBP1, IGDCC4, IGF2BP3, IGFBP4, IGFN1, IGSF1, IGSF6, IKBIP, IL11RA, IL1RAPL1, IL6ST, ILK, ILRUN, IMMT, INKA2, INPP1, INPP4B, INPP5A, INPP5F, INSIG1, INSL6, INTS1, INTS12, INTS2, INTS6, INTS9, IP6K1, IPO8, IPPK, IQCE, IQGAP1, IRS1, ITGA11, ITGA4, ITGA5, ITGA7, ITGA9, ITGAV, ITGB5, ITGB8, ITM2A, ITPK1, ITPRID2, ITSN2, IWS1, JAKMIP2, JAM2, JAZF1, JCAD, JKAMP, JOSD1, JPH1, JPH2, JTB, KANK2, KAT6A, KAZN, KCNMB4, KCNN2, KCTD9, KDELR2, KDM1B, KDM4A, KDM4B, KDM5A, KDM5D, KIAA1217, KIAA1671, KIF13B, KIF18B, KIF1A, KIF26B, KIF2A, KIF3B, KIF3C, KIF9, KIFAP3, KLF3, KLHDC1, KLHL2, KLHL20, KLHL24, KLHL4, KMT2A, KMT2D, KMT2E, KMT5A, KNOP1, KPNA1, KPNA4, KPNA5, KRABD5, KRAS, KREMEN1, KRT10, KTN1, L3HYPDH, L3MBTL1, L3MBTL4, LAMA1, LAMA4, LAMB1, LANCL2, LAPTM4B, LARP4B, LATS1, LATS2, LBR, LDB3, LDHA, LEF1, LEMD2, LEPR, LETMD1, LGR5, LIFR, LIG1, LIMD1, LIMK2, LIN28B, LIN54, LIN9, LITAF, LMAN1, LMBR1L, LMCD1, LMNB1, LMO4, LOXL2, LRMDA, LRP1, LRP11, LRP12, LRP4, LRPPRC, LRRC17, LRRC39, LRRC3B, LRRC40, LRRC41, LRRC4C, LRRC8B, LRRIQ1, LRRK1, LSM8, LTAP1, LTBP1, LTBP3, LTBP4, LUM, LYPD6B, LYSMD3, LZTS1, MACO1, MAGT1, MALRD1, MALSU1, MAML3, MAMSTR, MAN1A1, MAN2C1, MANF, MAP2K1, MAP2K6, MAP3K1, MAP3K20, MAP3K7, MAP3K8, MAP4, MAP9, MAPK1IP1L, MAPKAPK5, MAPRE2, MARCHF1, MARCHF6, MARCHF8, MARF1, MARK2, MARK4, MAST4, MAT2A, MATN2, MAVS, MBD2, MBNL2, MCCC2, MCEE, MCFD2, MCL1, MCOLN1, MCU, MCUB, MDN1, MEAF6, MECOM, MED19, MED21, MED23, MEGF10, MEGF8, MELK, MESD, MET, METAP1D, METTL16, METTL6, MFN2, MFSD1, MGAT5, MGRN1, MGST1, MGST3, MIA3, MICAL1, MICALL1, MIDEAS, MIER2, MIF, MINDY2, MINDY4, MINPP1, MIS12, MKX, MLIP, MLLT6, MMP24, MMP24OS, MMUT, MNMIP1, MOK, MORC2, MORF4L2, MORN4, MPDU1, MPPED2, MRFAP1, MRNIP, MRPL1, MRPL20, MRPL3, MRPL33, MRPL42, MRPL45, MRPL48, MRPS16, MRPS21, MRPS6, MRRF, MSH5, MSH6, MSL2, MSN, MSRB3, MTCH1, MTERF3, MTIF3, MTMR10, MTMR3, MTMR6, MTNAP1, MTPAP, MTRFR, MTRR, MTSS2, MXRA7, MYADM, MYBBP1A, MYBPC1, MYCBP, MYDGF, MYEF2, MYL1, MYL11, MYL12A, MYO16, MYO18B, MYO1H, MYPN, MYSM1, NAA15, NAA25, NAA38, NAA50, NAB1, NACA, NACC2, NADSYN1, NAGLU, NANS, NASP, NAXD, NBEAL1, NCALD, NCBP1, NCBP3, NCS1, NDC1, NDE1, NDFIP1, NDFIP2, NDST1, NDUFA9, NDUFAF7, NDUFB9, NDUFS1, NECAP2, NECTIN3, NEDD1, NEDD4, NEDD9, NEK5, NEK6, NEK7, NEMP1, NET1, NETO2, NEXN, NF2, NFE2L2, NFIB, NFKBIZ, NFU1, NHS, NHSL1, NID1, NIF3L1, NIPA1, NISCH, NKAIN3, NME4, NMRAL1, NMT2, NOCT, NOD1, NOL10, NOL8, NOL9, NOPCHAP1, NOTCH2NLC, NOTCH3, NPAT, NPIPA1, NPTN, NQO2, NR2F2, NR4A1, NRIP1, NRXN1, NT5C3A, NT5C3B, NT5DC3, NTN4, NTPCR, NUBP1, NUDT3, NUDT4, NUP133, NUP155, NUP160, NUP188, NUP205, NUP214, NUP37, NUP43, NUP54, NUP85, NUP88, NUP93, NUS1, NUSAP1, OARD1, OAZ2, OBSCN, OBSL1, OCIAD1, OGA, OGN, OLFML2B, OPA3, ORAI2, ORC4, OSBPL10, OSBPL11, OSBPL2, OST4, OTUD3, OTUD6B, OTULIN, OVOL2, OXA1L, OXR1, P3H2, P4HA2, P4HB, PABPC1, PABPC1L, PACC1, PAICS, PALD1, PALM, PALM2AKAP2, PALMD, PALS1, PALS2, PANK1, PANK3, PARD3, PARL, PARM1, PARP6, PARVB, PAX3, PAX7, PAXIP1, PAXX, PCBP1, PCCB, PCDH11X, PCDH15, PCDH18, PCDH19, PCDHGB6, PCGF3, PCGF5, PCGF6, PCMTD2, PCOLCE, PCSK5, PCYT1A, PDAP1, PDCD11, PDCD2, PDCD6, PDCD7, PDE1A, PDE3A, PDE4DIP, PDE8A, PDHX, PDIA3, PDIA5, PDLIM3, PDPK1, PDPR, PDXK, PDZD8, PDZK1, PDZRN4, PELI1, PELI2, PEX13, PEX6, PFAS, PFDN1, PFKL, PGAP1, PGBD5, PGCKA1, PGD, PGGT1B, PGM1, PHACTR1, PHACTR2, PHEX, PHF12, PHF3, PHF6, PHF8, PHGDH, PHKG1, PHLDB2, PHLPP2, PHYKPL, PIGB, PIGG, PIK3R4, PIN4, PIP5K1C, PITPNA, PITX2, PKD1, PKDCC, PKIB, PKN1, PKNOX1, PKP2, PLA2G12A, PLCE1, PLCG1, PLCL1, PLEKHA2, PLEKHA6, PLEKHA7, PLEKHG2, PLEKHG4B, PLEKHM2, PLK2, PLOD1, PLOD3, PLPP3, PLS3, PLXNA1, PMS2, PNPT1, PNRC1, POFUT2, POFUT3, POLB, POLG, POLR1B, POLR3A, POLR3D, POLR3F, POLR3H, POMT2, POP5, POR, PPARA, PPARD, PPARGC1A, PPFIA4, PPFIBP1, PPFIBP2, PPIB, PPIE, PPIG, PPM1A, PPM1H, PPP1R12C, PPP1R13B, PPP2R3C, PPP2R5A, PPP3R1, PPP4R2, PPP4R3B, PPP6R3, PPRC1, PPT1, PPTC7, PRAG1, PRCC, PRCP, PRDM2, PRDM5, PRDX3, PRDX6, PRICKLE1, PRKAA1, PRKAA2, PRKAG2, PRKAR2A, PRKAR2B, PRKCB, PRKCE, PRKCH, PRKD1, PRKD2, PRKD3, PROM1, PRPF3, PRPF38B, PRPSAP1, PRR12, PRR5, PRRC1, PRRC2C, PRRG1, PRTG, PSEN1, PSIP1, PSMA3, PSME3IP1, PSMF1, PSPH, PTCD1, PTCD3, PTCHD4, PTDSS1, PTDSS2, PTGFRN, PTN, PTPA, PTPN14, PTPN21, PTPRF, PTPRN2, PTPRT, PTPRZ1, PURA, PURG, PUS10, PXDC1, PXK, PXN, PYCR1, QTRT1, RAB12, RAB1A, RAB23, RAB2B, RAB31, RAB3C, RAB40C, RABEPK, RABL3, RACK1, RAD18, RAD52, RAF1, RALY, RANBP10, RANBP3L, RANBP9, RAP2A, RASSF4, RB1CC1, RBBP4, RBBP7, RBM18, RBM24, RBM25, RBM5, RBMS1, RBPJ, RBSN, RCC1L, RCL1, RCN1, REST, RETREG1, REX1BD, REXO2, RFC1, RFC3, RFWD3, RGS20, RGS6, RHBDD3, RHOJ, RIC1, RIF1, RINT1, RMC1, RMI1, RMP64, RNASEH1, RNF11, RNF121, RNF122, RNF14, RNF144B, RNF145, RNF149, RNF168, RNF212, RNF24, RNF34, RNF8, RNFT1, RNH1, RNLS, RNMT, RNPEP, ROBO2, RPA1, RPAIN, RPAP3, RPGR, RPL10, RPL10A, RPL11, RPL12, RPL13, RPL13A, RPL14, RPL15, RPL17, RPL18, RPL18A, RPL19, RPL21, RPL22L1, RPL23, RPL23A, RPL24, RPL26, RPL27, RPL27A, RPL28, RPL29, RPL3, RPL30, RPL32, RPL34, RPL35, RPL35A, RPL36, RPL36AL, RPL37, RPL37A, RPL38, RPL39, RPL41, RPL5, RPL6, RPL7, RPL7A, RPL7L1, RPL8, RPL9, RPLP1, RPLP2, RPN1, RPN2, RPRD1B, RPS10, RPS11, RPS12, RPS13, RPS14, RPS15, RPS15A, RPS16, RPS17, RPS18, RPS19, RPS2, RPS20, RPS21, RPS23, RPS24, RPS25, RPS27, RPS27A, RPS28, RPS29, RPS3, RPS3A, RPS4X, RPS5, RPS6, RPS6KA5, RPS7, RPS8, RPS9, RRAGD, RRP1B, RRP36, RSPO3, RSPRY1, RTCA, RTKN, RTL8C, RTN1, RUFY1, RUNX1, RUVBL1, RXYLT1, RYBP, SAAL1, SAMD8, SAMTOR, SAR1A, SAR1B, SARM1, SARS1, SASH1, SAT1, SAV1, SC5D, SCAMP3, SCAP, SCARB1, SCD, SCN3A, SCN7A, SCP2, SCRG1, SDC2, SDHC, SEC14L1, SEC23IP, SEC24B, SEC31A, SEC62, SEH1L, SEL1L, SELENOF, SELENOS, SEMA3C, SEMA3D, SEMA3E, SEMA5B, SENP1, SENP5, SEPTIN7, SERAC1, SERF2, SERINC5, SERP1, SERPINE2, SERPINF1, SERTAD2, SESN3, SETD3, SF3B1, SF3B5, SFSWAP, SFT2D2, SFXN1, SFXN2, SGCB, SGCZ, SGF29, SH3BGRL, SH3D19, SH3GLB1, SH3PXD2A, SH3RF1, SHC2, SHISA6, SHLD2, SHQ1, SHROOM3, SIAH1, SIM1, SIPA1L2, SIRAL1, SIRAL2, SIX1, SIX4, SKIL, SLAIN2, SLC12A6, SLC16A10, SLC19A2, SLC22A17, SLC24A2, SLC25A21, SLC25A25, SLC25A26, SLC25A32, SLC25A36, SLC25A37, SLC25A53, SLC2A3, SLC2A4RG, SLC30A5, SLC31A1, SLC35F4, SLC35G1, SLC39A11, SLC39A14, SLC44A2, SLC4A4, SLC5A3, SLC66A2, SLC7A11, SLC8A3, SLC9C1, SLF1, SLF2, SLIT3, SLTM, SMAD3, SMAD5, SMAD9, SMAP2, SMARCC2, SMARCD1, SMARCD3, SMC1B, SMC5, SMIM12, SMIM13, SMIM7, SMURF2, SMYD4, SNAP23, SNAP25, SNAP47, SNAPC3, SNED1, SNORC, SNRNP35, SNRNP40, SNRNP70, SNRPD2, SNTB1, SNTG2, SNUPN, SNX16, SNX18, SNX2, SNX30, SNX32, SNX6, SOCS4, SOCS7, SORBS2, SORCS1, SOX5, SOX6, SP110, SP4, SPAG1, SPAG17, SPARCL1, SPART, SPATA12, SPATS2L, SPCS2, SPDYA, SPEF2, SPEG, SPICE1, SPIDR, SPON2, SPRY1, SPSB1, SPSB4, SPTB, SPTLC1, SPTLC3, SRD5A1, SREBF1, SRF, SRGAP2, SRGAP2C, SRP54, SRRM4, SRSF10, SRSF12, SS18L1, SS18L2, SSBP3, SSX2IP, ST3GAL1, ST3GAL5, ST6GALNAC3, ST8SIA1, STAC3, STAG2, STARD3NL, STAT1, STAT2, STAT3, STAT6, STIM1, STK17B, STK24, STK26, STK36, STK38L, STK40, STMN2, STMP1, STOX2, STRADB, STRIP1, STXBP6, STYX, SUCLA2, SUCLG2, SUDS3, SUGCT, SUGP1, SUN1, SUN2, SUV39H2, SUZ12, SVEP1, SWAP70, SYDE2, SYNDIG1, SYNE1, SYNE2, SYNJ1, SYNJ2, SYNJ2BP, SYTL2, SYTL3, SYVN1, TAB2, TAC1, TADA3, TAF11, TAF12, TAF1D, TAF5L, TAF8, TAGLN, TANC1, TAPT1, TBC1D12, TBC1D23, TBC1D2B, TBC1D31, TBC1D4, TBCA, TBCB, TBCCD1, TBL1X, TBP, TBPL1, TBX15, TCAF1, TCEA3, TCEAL9, TCF4, TDG, TEAD1, TEAD2, TEAD3, TEAD4, TENT4A, TEP1, TET1, TEX2, TFDP2, TFG, TFPI, TGFB1, TGFB2, TGIF1, TGIF2, THOC1, THRA, THRAP3, THRB, THSD4, TIMM44, TIMP2, TIPRL, TJP2, TLE3, TLK2, TLL1, TM9SF3, TMED10, TMED4, TMEFF1, TMEM120B, TMEM123, TMEM132B, TMEM132C, TMEM135, TMEM138, TMEM170A, TMEM175, TMEM179B, TMEM182, TMEM209, TMEM214, TMEM230, TMEM237, TMEM243, TMEM267, TMEM38A, TMEM38B, TMEM39B, TMEM45A, TMEM9, TMEM98, TMOD3, TMPO, TMSB10, TMTC3, TNFRSF10B, TNFRSF19, TNNC2, TNNI1, TNNT2, TNNT3, TNS3, TOMM7, TOR1AIP1, TP53BP1, TPCN1, TPD52L2, TPM1, TPM2, TPT1, TRAF5, TRAM1, TRAM2, TRANK1, TRAPPC2, TRAPPC6B, TRIB3, TRIM2, TRIM23, TRIM25, TRIM4, TRIM55, TRIM56, TRMT13, TRNAU1AP, TRNT1, TRPC1, TSBP1, TSC1, TSC22D1, TSC22D2, TSFM, TSHR, TSHZ2, TSPAN11, TSPAN31, TSPAN7, TSPAN9, TSPYL2, TTC1, TTC23, TTC23L, TTC33, TTF1, TTF2, TTI2, TTL, TTN, TTPAL, TTYH2, TUBGCP2, TUG1, TULP3, TVP23B, TWSG1, TXNDC12, TXNL4A, TYW1B, TYW5, U2SURP, UBA1, UBA3, UBA5, UBA52, UBA6, UBAC1, UBB, UBC, UBE2D2, UBE2D3, UBE2E2, UBE2J1, UBE2J2, UBE2O, UBE2Q2, UBE2V1, UBE2V2, UBE3B, UBE4A, UBN1, UBR4, UBXN2A, UCHL1, UCHL5, UCK2, UFM1, UHRF2, ULK1, ULK3, UNC13C, UNC45A, UNC50, UNC5C, UPF3B, UQCC2, UQCC6, UQCR10, UQCRB, UQCRC2, UROS, USO1, USP10, USP11, USP12, USP14, USP15, USP33, USP49, USP53, USP6NL, USP8, USP9X, UST, UTP14A, UTP20, UTP25, UTRN, UXS1, VAC14, VAMP4, VANGL2, VAPB, VAV3, VCAN, VEGFA, VEGFB, VGLL4, VMP1, VPS33A, VPS4A, VPS4B, VPS51, VPS53, VSIG10, VTA1, VTI1B, WAC, WARS1, WASF1, WASF2, WASHC1, WASHC2A, WASHC2C, WASHC5, WASL, WDR1, WDR13, WDR26, WDR37, WDR47, WDR6, WDR75, WDR86, WDSUB1, WHR1, WIPF1, WIPI1, WNK2, WRNIP1, WSCD1, WTAP, WWC1, WWC2, WWOX, WWTR1, XBP1, XPC, XPNPEP1, XPNPEP3, XPO1, XPO7, XRN2, XYLB, YAE1, YARS2, YBX3, YEATS4, YES1, YWHAZ, ZBED11, ZBED4, ZBED5, ZBTB20, ZBTB38, ZBTB4, ZBTB41, ZBTB43, ZBTB44, ZBTB49, ZBTB5, ZBTB7A, ZC3H14, ZC3H4, ZC3H7A, ZC3H7B, ZC3HC1, ZCCHC17, ZCCHC4, ZCCHC9, ZCWPW2, ZDHHC13, ZDHHC14, ZDHHC6, ZEB2, ZFAND1, ZFAND6, ZFC3H1, ZFP30, ZFP36L1, ZFP36L2, ZFP82, ZFX, ZFY, ZFYVE26, ZFYVE27, ZFYVE28, ZGPAT, ZIC4, ZKSCAN8, ZMAT4, ZMIZ2, ZMPSTE24, ZMYM5, ZNF10, ZNF100, ZNF106, ZNF146, ZNF16, ZNF195, ZNF207, ZNF217, ZNF224, ZNF26, ZNF264, ZNF283, ZNF286A, ZNF3, ZNF300, ZNF322, ZNF345, ZNF354A, ZNF394, ZNF398, ZNF429, ZNF430, ZNF432, ZNF438, ZNF44, ZNF444, ZNF445, ZNF480, ZNF484, ZNF490, ZNF493, ZNF496, ZNF500, ZNF510, ZNF512, ZNF512B, ZNF529, ZNF540, ZNF552, ZNF557, ZNF561, ZNF564, ZNF569, ZNF571, ZNF585B, ZNF586, ZNF587, ZNF592, ZNF680, ZNF701, ZNF714, ZNF737, ZNF786, ZNF789, ZNF800, ZNF804B, ZNF821, ZNF84, ZNF875, ZNHIT6, ZRSR2, ZSCAN21, ZSCAN26, ZSCAN29, ZWILCH
